Paper: PMC7153660
Gene lists read by software from the paper's tables and supplementary files (Rummagene). Names were converted to human gene symbols, whatever the organism studied; row order is not kept.

Column: jh-08-089.nxml--Gene
Caption: performed in a StepOne Real Time PCR System (AppliedBiosystems), with the primers described in **Table 1**  Forward and Reverse Primers Used for Gene AmplificationIDH2TET2KDM2BACTBGAPDH
Genes (5): ACTB, GAPDH, IDH2, KDM2B, TET2
